Paper: PMC12626096
Gene lists read by software from the paper's tables and supplementary files (Rummagene). Names were converted to human gene symbols, whatever the organism studied; row order is not kept.

Column: SC-017-D5SC07390A.nxml-Table_1-Guest
Genes (7): BAG6, GPANK1, MSH5, CLIC1, C6orf47, PRB3, WHR1

Column: SC-017-D5SC07390A-s001.pdf-0-Guest
Genes (6): BAG6, PRB3, CLIC1, MSH5, C6orf47, GPANK1
